Source: Rummagene, which extracts columns of genes from supplementary tables. Genes are given as human symbols even where the study used another organism, and not in the table's order.

Genes (10): ERBB2, ESM1, FGFBP1, HGF, IL6, KITLG, SEZ6L, TNFRSF11B, TNFSF10, TNFSF14
Column: MI2017-4803156.nxml--Protein_name
Caption: IL-6, FGF-BP1, and ESM-1, and one (OPG) was associated with total cholesterol (Figure 1, **Table 2**)  List of proteins significantly associated with MetS score or one of its componentsIL-6TNFSF10SEZ6LFGF-BP1ESM-1FGF-21TNFSF14HGFFurinERBB2SCFOPG

Paper: PMC5381203
